Gene lists read by software from the paper's tables and supplementary files (Rummagene). Names were converted to human gene symbols, whatever the organism studied; row order is not kept.

Genes (130): NUDT18, NAT10, RP1, ELP4, ING3, WDPCP, EFHC2, MRC1, ALOX15, ECM2, NELL2, PRKDC, NEK5, RSL24D1, INTS14, KBTBD4, GINS2, IL18RAP, TERF2IP, RIOK1, SETD3, OCIAD1, PRDM15, ITGB1BP1, BRINP3, CCER1, NKAIN3, MIOS, CCNL1, KIF4B, FLT3, PLAC1, NOX5, USP29, RAI2, KRT32, CBX4, FBXO7, REG1B, C1orf185, PABIR3, SIRPG, URGCP-MRPS24, EMC8, PDZK1, NFE2, FBXO43, SNRPA, PRXL2A, CIB4, PTRH1, CD9, PRMT2, CD72, CIMIP6, ADGRB3, SDHD, TMEM42, DEPDC5, UFSP2, RRM1, MINDY4B, HSP90AA1, CFHR3, KANK1, MMP1, TP53BP2, IGFBP1, BAIAP3, APOA2, TJAP1, TMEM69, IGFL4, DLL3, C6orf136, MYL1, GNA14, SDR39U1, SLC25A33, CIRSR, TESMIN, ZNF112, PPP1R3G, ZNF823, FAM90A1, PLAAT4, CCDC91, IL12RB2, WDR64, BATF3, MGARP, SNRNP200, EEF1E1, ACTR3C, PIGG, CYP2C18, POLR2J, TACR3, TMPRSS11E, GALNT11, ZBED2, KCNV2, ZNF45, TLR2, CRYBA1, CKAP5, MORC1, SELENOS, UBE2I, KRT36, PDHX, MSH5, DBNDD2, KCNRG, TMEM117, APMAP, TMPRSS15, DCTPP1, CDCP2, HMGN1, HMX1, WFDC12, REXO1, B9D2, DKK1, OXCT2, CXorf65, CBX8, ACSM3, CCDC179
Column: Supplementary_Data2.xlsx-hsa_circRNA_101566-Unnamed_4
Caption: hsa_miR_765, hsa_miR_486, hsa_miR_18a, hsa_miR_10a, hsa_miR_223 and hsa_miR_522 (13-20). The remaining targets are listed in **Table SI**  The information of the differentially expressed circRNAs and the miRNAs interacting with the circRNAs

Genes (27): ATP6V1E2, GZMB, ALG1L2, C1QTNF9B, GPR119, DNAAF2, PIH1D1, RAB40AL, NDUFC1, PEBP4, GMNN, DPM3, HAGHL, DNLZ, APCS, GPBAR1, ITIH1, ATP5F1C, REC114, CD19, NDUFA7, IFT43, CMTM2, MNDA, PPP4C, PFDN6, PGC
Column: Supplementary_Data2.xlsx-hsa_circRNA_103546-CeSymbols

Genes (43): MSMP, MAGOH, ATP6V1E2, HARBI1, LIME1, C4B, ZNF157, PFDN6, BCL2A1, TAF13, IFT43, LELP1, TP53I3, REC114, CIMAP1A, SRRT, SGF29, ALG1L2, SNRPN, ZIM2, RAB19, CEP89, C4B_2, RETNLB, BRD7, RIPK3, DPM3, TRAF3IP3, IFIH1, TBL1Y, ATP5F1C, CCS, THAP7, MZB1, LHFPL7, DEFA5, APCS, LYG1, TIGD7, H2AP, LAMB1, MTX1, C4A
Column: Supplementary_Data2.xlsx-hsa_circRNA_103573-CeSymbols

Paper: PMC8097215
